Paper: PMC11652249
Gene lists read by software from the paper's tables and supplementary files (Rummagene). Names were converted to human gene symbols, whatever the organism studied; row order is not kept.

Column: v1.xml-Table_3-Gene
Genes (7): MYD88 PDHX SDHA SMG6 SNW1 TMEM214 TNFAIP3
